Paper: PMC12003728
Gene lists read by software from the paper's tables and supplementary files (Rummagene). Names were converted to human gene symbols, whatever the organism studied; row order is not kept.

Column: 41598_2025_95946_MOESM1_ESM.xlsx-Figure_2n-MNC-MK
Genes (6): ITGB3, PF4, GATA1, MPL, GABPA, ITGA2B

Column: 41598_2025_95946_MOESM1_ESM.xlsx-Figure3i-MNC-RBC; 41598_2025_95946_MOESM1_ESM.xlsx-Figure3k-K562-CON; 41598_2025_95946_MOESM1_ESM.xlsx-Supplementary_Figure_4a-Unnamed_1; 41598_2025_95946_MOESM1_ESM.xlsx-Supplementary_Figure_4b-Unnamed_1; 41598_2025_95946_MOESM1_ESM.xlsx-Supplementary_Figure_4c-Unnamed_1
Genes (7): CD44, CD36, TFRC, NFE2, AHSP, TAL1, EPOR

Column: 41598_2025_95946_MOESM2_ESM.pdf-20-ID
Genes (5): SERPINE1, ACE, GTPBP6, GYPB, PPP2R3B
